Paper: PMC5034472
Gene lists read by software from the paper's tables and supplementary files (Rummagene). Names were converted to human gene symbols, whatever the organism studied; row order is not kept.

Column: 13015_2016_Article_88.nxml--Case
Caption: For the RSMT problem, Tables 1 and **2**  Comparison on the real datasets for RSMT on cervical cancer samplesFISHtreeC5C6C8C9C10C12C13C15C18C21C27C29C30C32C34C35C42C45C46C49C53C54
Genes (12): BBS9, C12orf57, C5, C6, C9, CDK5RAP1, CKLF, MIEN1, PLAC8, POLR3F, SUPT20H, TBL1XR1
